Paper: PMC5080326
Source: Rummagene, which extracts columns of genes from supplementary tables. Genes are given as human symbols even where the study used another organism, and not in the table's order.

Column: 13277_2016_5052_MOESM3_ESM.xls-Radioresistant-Gene_Symbol
Caption: Differential genes (XLS 196 kb)
Genes (84): AHCTF1, ANKRD11, ANKRD12, ANKRD26, ARL4C, ARRDC3, ASPM, ATL3, ATRX, BIRC3, BLID, BRCA2, CCDC18, CCDC88A, CCN1, CENPE, CEP162, CEP290, CITED2, CLK4, CNTNAP3, COX20, DKK1, DPY19L2, DUSP6, DYNC2H1, DZIP3, EIF4B, EPHA2, ESCO1, FBXO9, G2E3, GCC2, GP1BB, HSPA1A, HSPA1B, ID2, IL6ST, KIF14, KIR2DL3, KRTAP2-4, LIF, LTN1, MC5R, MMP1, MMP16, MUC12, MYSM1, N4BP2, NBEAL1, OR4F16, OR4F21, PCID2, PHF3, PLAU, PLK2, PPP1R15A, PRPF39, RBM12B, RCBTB1, RESF1, RFC1, RNASEK, RSRP1, SAMD9, SASS6, SKIL, SLC25A36, SPRY4, SYCP2, TAS2R31, TAS2R4, TEX15, TGFB2, TROAP, TTC14, USP17L2, USP53, VPS13A, ZBTB41, ZFC3H1, ZNF322, ZNF616, ZNF680

Column: 13277_2016_5052_MOESM3_ESM.xls-Radiosensitive-Symbol
Caption: Differential genes (XLS 196 kb)
Genes (673): AADAC, ABCA8, ABCC3, ABCC9, ABCG2, ABHD17A, ABRAXAS1, ACAD11, ACSL1, ACSL3, ACSS2, ACTA2, ACTR10, ACVR2A, ADGRF5, AGR2, AGTPBP1, AIG1, AKAP11, ALG11, ALPK1, AMDHD1, ANAPC10, ANKRA2, ANO10, APH1B, APOBEC3C, ARMCX3, ARMCX6, ARPP19, ARRDC3, ARSK, ASB9, ATL3, ATM, ATOSA, ATP6V0B, ATP6V1G2, ATRX, BANF2, BAZ2B, BBS10, BBS7, BBS9, BCHE, BCKDHB, BCL6, BIVM, BMAL1, BORA, BORCS7, BPNT2, BPY2, BSX, BTG1, BTG2, BTN3A1, BTN3A2, BTNL8, C11orf86, C1GALT1, C1S, C2orf76, C3, C5orf34, C7orf25, C9orf72, C9orf85, CACNA2D1, CADM2, CALCRL, CAMK2D, CASP9, CAVIN2, CBLB, CCDC18, CCDC186, CCDC68, CCL20, CCL3, CCL3L1, CCNE2, CCNT1, CCPG1, CCR10, CD226, CD24, CD244, CD274, CDCA4, CDH10, CDK1, CDKN1A, CEACAM3, CENPW, CEP15, CES1, CFH, CHL1, CHMP1B, CHORDC1, CHURC1, CKS2, CLCN7, CLHC1, CLIC2, CLK4, CMBL, CMTM5, CNTN1, COL28A1, COL5A2, COL8A1, COMMD6, COX17, COX6A1, COX6C, COX7B, CPED1, CPS1, CRIPTO3, CRYAB, CSNK1G1, CSNK1G3, CT45A3, CT47B1, CTH, CXCL8, CYBRD1, CYFIP2, CYP2D6, CYP39A1, DDIT4, DECR1, DEFB109B, DENND2C, DKK1, DKKL1, DNAJB4, DNAJC3, DOC2B, DOK2, DPY19L2, DRC12, DRD5, DSC3, DTWD1, DUSP1, DUSP6, DZIP3, E2F5, EDA2R, EDIL3, EEIG2, EHHADH, EIF3E, ELMOD2, ELOVL4, EMC2, EPHA4, ERRFI1, ERVW-1, ESCO1, ESM1, ETFDH, EXOC1, EXOC6B, FABP5, FADS2, FAM107B, FAM111B, FAM216B, FAM24A, FAM25G, FAS, FAU, FBXO25, FBXW10, FBXW10B, FCGR1A, FCGR2C, FCGR3A, FCRL3, FFAR1, FGF17, FIG4, FKTN, FLG2, FOLH1, FOSL1, FPGT, FRG2, FRG2B, FUNDC2, FXYD2, G2E3, GABRE, GAGE12B, GAGE12G, GAGE12I, GAGE12J, GALNT4, GALNT5, GASK1B, GBA1, GCA, GDF15, GDPD1, GIMAP5, GLRX, GM2A, GOLGA6A, GOLGA6B, GOLGA6L1, GOLGA6L10, GOLGA6L9, GOLGA8F, GOLGA8G, GOLT1B, GP1BB, GPR108, GPR155, GPR22, GPR37, GPRC5A, GPRIN3, GPX8, GSDME, H2AC21, H2BC9, H3C13, H3C2, H4C1, H4C14, H4C2, H4C4, HBP1, HEATR5A, HINT3, HJURP, HPGDS, HPS5, HSD17B4, HSPA1A, HSPA1B, HSPA6, HTR1A, HYCC1, ID1, IFIT5, IGK, IGLON5, IL18, IL1A, IL1R1, IL6, ILDR2, INSIG2, IQSEC3, ISCA1, ITGAV, IVL, JUN, JUNB, KBTBD7, KCNE4, KDM5B, KIAA0825, KIF20A, KIF20B, KIFC1, KIR2DL1, KIR2DL2, KIR2DL3, KIR2DS2, KIR3DL1, KIR3DL3, KLF11, KLHL4, KPRP, KRABD5, KRCC1, KRT76, KRTAP10-4, KRTAP10-5, KRTAP12-3, KRTAP4-11, KRTAP4-12, KRTAP4-2, KRTAP4-4, KRTAP4-5, KRTAP4-7, KRTAP4-9, KRTAP5-1, KRTAP5-10, KRTAP5-11, KRTAP5-2, KRTAP5-3, KRTAP5-4, KRTAP5-5, KRTAP5-6, KRTAP5-7, KRTAP5-9, KRTAP9-2, KRTAP9-4, KRTAP9-8, LCE1A, LCE1C, LCE1E, LCE1F, LCE2A, LCE2B, LCE2D, LCE3E, LCP1, LEFTY2, LELP1, LGR4, LGSN, LHB, LILRA3, LIN28A, LIPG, LIPH, LMAN2L, LMBRD1, LMBRD2, LRRC63, LRRFIP1, LTA4H, LTB, LXN, MAGEA8, MANBA, MAP3K13, MARCHF4, MARCO, MARS2, MARVELD3, MBTPS1, MCCC2, METTL15, METTL23, MINDY2, MIP, MLN, MMP1, MOSPD1, MOSPD2, MPIG6B, MPPED1, MRGPRX4, MRPL33, MSMO1, MT-ND6, MUC12, MYBPH, MYOZ3, NBEAL1, NBPF4, NCOA7, NDUFA2, NDUFS7, NEDD1, NEU1, NEUROD2, NFIL3, NIPSNAP3A, NKX2-4, NMRK1, NOC3L, NRBF2, NRN1, NT5C2, NUDT12, NUDT5, NUP43, OBP2B, OCLN, OPN1LW, OR10G2, OR10G7, OR10G9, OR10P1, OR10Z1, OR11H1, OR13F1, OR14I1, OR1B1, OR1D5, OR1N1, OR2A1, OR2A14, OR2A4, OR2A5, OR2A7, OR2J3, OR2L2, OR2L8, OR2T1, OR2T12, OR2T29, OR2T3, OR2T33, OR2T34, OR2T5, OR2Z1, OR3A1, OR3A2, OR3A3, OR4D10, OR4F16, OR4F17, OR4F21, OR4K14, OR4M1, OR4M2, OR52I1, OR6N1, OR6P1, OR6Y1, OTOGL, P4HA1, PAG1, PAGE2B, PAK3, PALM3, PAPPA2, PARP9, PCDHB13, PCID2, PCMTD1, PDCD4, PDK4, PER2, PEX1, PGAP1, PHLDB2, PIBF1, PIGF, PIGK, PIK3C2A, PLA2G2C, PLA2G7, PLAT, PLCD4, PLD1, PLSCR4, PLXNB2, PM20D1, PNPLA8, PNRC1, POF1B, POLH, POLR3GL, POTEB, POTEG, POTEM, POU5F1B, PPARGC1A, PPIP5K2, PPP1R3C, PRAMEF10, PRAMEF11, PRAMEF15, PRAMEF22, PRAMEF4, PRAMEF5, PRCP, PRIMPOL, PRKAA2, PRKAB2, PROK2, PROS1, PRR5L, PRSS2, PRY, PSG5, PSG7, PSG8, PSPH, PTCH2, PTCHD4, PTPN13, PTPN20, PTPN7, PTPRCAP, PTX3, PUS10, RAB39B, RAD17, RASA4, RAX2, RBM7, RBMS1, RBMY1A1, RBMY1B, RBP5, RELCH, RFPL4A, RFX5, RGS2, RHOBTB3, RIDA, RIPK2, RNASE3, RNF103, RNFT1, RNPC3, RPL22L1, RPL27A, RPL34, RPL41, RPS27L, RPS29, RPS6KA6, RRM2B, RSRP1, SACK1C, SAMD9, SAMD9L, SCARA5, SCD, SCN9A, SCRN3, SECISBP2L, SELENBP1, SENP7, SERPINB11, SERPINB2, SERPINB9, SESN1, SESN3, SFN, SGO1, SHC4, SIAE, SLC15A5, SLC16A4, SLC16A6, SLC18B1, SLC19A3, SLC25A20, SLC2A3, SLC35G5, SLC35G6, SLC40A1, SLC46A3, SLC50A1, SLC51B, SLC8A2, SLF1, SNAP23, SNRPA1, SNX16, SOFU1, SOS2, SP7, SPATA18, SPDYE1, SPDYE5, SPDYE8, SPOCK1, SPRR1A, SPRR2E, SPRY3, SPX, SRP19, SRXN1, SSRP1, SSX2, SSX4, ST3GAL1, STARD4, STAT2, STAT4, SUCNR1, SWI5, TBC1D19, TBC1D9, TBCK, TCAIM, TCP11L2, TDO2, TEDDM1, TET1, TFPI, TGFB2, THAP6, THBS1, THNSL1, THSD7A, TIGAR, TLR3, TM2D2, TMEM100, TMEM135, TMEM144, TMEM14C, TMEM176A, TMEM254, TMEM256, TMEM266, TMEM41B, TMEM50B, TMIGD2, TMOD1, TNFRSF11B, TNFRSF13B, TOGARAM1, TOM1L1, TP53INP1, TP53TG3, TRANK1, TRAPPC13, TRAPPC2, TRAPPC6B, TREML4, TRIM2, TRIM23, TRIM51, TRIM64, TRMT10A, TSHZ2, TSLIG1, TSNAX, TSPAN8, TSPY1, TSPY2, TSPY3, TTC14, TTLL9, TUBB2A, TUG1, UBTFL1, UFSP2, UGP2, UGT2B7, USP17L2, USP33, USP6NL, USP9Y, VPS13C, VWA5A, WDR48, WSB1, XAGE1A, ZBED11, ZBED8L, ZFC3H1, ZFTRAF1, ZKSCAN8, ZNF117, ZNF17, ZNF224, ZNF253, ZNF302, ZNF322, ZNF420, ZNF518B, ZNF552, ZNF585B, ZNF594, ZNF605, ZNF610, ZNF625, ZNF778, ZNF780A, ZNF780B, ZNF814, ZNF83, ZNF841, ZNF845

Column: 13277_2016_5052_MOESM2_ESM.docx-1-Radioresistant_genes_3
Caption: Supplementary Tables (DOCX 35 kb)
Genes (23): AHCTF1, ATL3, CCDC88A, CCN1, CITED2, DKK1, DPY19L2, EPHA2, ESCO1, GCC2, HSPA1B, ID2, IL6ST, LIF, MMP16, PHF3, PLAU, PLK2, RFC1, SASS6, SKIL, SPRY4, TGFB2

Column: 13277_2016_5052_MOESM2_ESM.docx-1-Radiosensitive_genes_3
Caption: Supplementary Tables (DOCX 35 kb)
Genes (97): ABCC9, ACSL1, ACSL3, ACVR2A, ARMCX3, ARPP19, ATM, ATP6V1G2, BCL6, BMAL1, C1GALT1, CACNA2D1, CAMK2D, CBLB, CCL20, CCL3, CCNE2, CCPG1, CD226, CD24, CDKN1A, CXCL8, DKK1, DNAJB4, DNAJC3, DPY19L2, DUSP1, EDIL3, ELOVL4, ERRFI1, FADS2, FAS, FCGR3A, FOSL1, GALNT4, H4C4, HBP1, HLA-DQA1, HSPA1B, HSPA6, ID1, IL18, IL1A, IL1R1, IL6, ITGAV, JUN, KIF20B, KLF11, LEFTY2, LMAN2L, MAP3K13, MBTPS1, MOSPD1, NCOA7, NEU1, NFIL3, NKX2-4, NRBF2, NUDT12, PAPPA2, PER2, PGAP1, PIGK, PIK3C2A, PLD1, PPARGC1A, PRKAA2, PRKAB2, RAB39B, RHOBTB3, RIPK2, RPS6KA6, RRM2B, SCARA5, SCD, SENP7, SERPINB2, SERPINB9, SESN1, SHC4, SLC16A6, SLC25A20, SLC40A1, SOS2, SPOCK1, SPRY3, ST3GAL1, TFPI, TGFB2, THBS1, TNFRSF11B, TOM1L1, TP53INP1, TRIM23, TSHZ2, TSNAX

Column: 13277_2016_5052_MOESM5_ESM.xlsx-Radioresistance-gene_name
Caption: Pathway analysis (XLSX 17 kb)
Genes (10): BRCA2, DUSP6, HSPA1A, HSPA1B, IL6ST, KIR2DL3, LIF, PPP1R15A, SPRY4, TGFB2

Column: 13277_2016_5052_MOESM5_ESM.xlsx-Radiosensitive-gene_name
Caption: Pathway analysis (XLSX 17 kb)
Genes (144): ACSL1, ACSL3, ACVR2A, ATM, ATP6V0B, ATP6V1G2, C1GALT1, C1S, C3, CACNA2D1, CAMK2D, CASP9, CBLB, CCL20, CCL3, CCL3L1, CCNE2, CCR10, CD244, CDK1, CDKN1A, CFH, COX17, COX6A1, COX6C, COX7B, CXCL8, DUSP1, DUSP6, EDA2R, EHHADH, FABP5, FADS2, FAS, FAU, FCGR1A, FCGR2C, FCGR3A, FGF17, GALNT4, GALNT5, GBA1, H2AC21, H2BC9, H3C13, H3C2, H4C1, H4C14, H4C2, H4C4, HLA-DQA1, HSD17B4, HSPA1A, HSPA1B, HSPA6, IL18, IL1A, IL1R1, IL6, ITGAV, JUN, KIR2DL1, KIR2DL2, KIR2DL3, KIR3DL1, KIR3DL3, LTB, MANBA, MAP3K13, MARCO, MMP1, MT-ND6, NDUFA2, NDUFS7, NEU1, NUDT12, OR10G2, OR10G7, OR10G9, OR10P1, OR10Z1, OR11H1, OR13F1, OR14I1, OR1B1, OR1D5, OR1N1, OR2A1, OR2A14, OR2A4, OR2A5, OR2A7, OR2J3, OR2L2, OR2L8, OR2T1, OR2T12, OR2T29, OR2T3, OR2T33, OR2T34, OR2T5, OR2Z1, OR3A1, OR3A2, OR3A3, OR4D10, OR4F16, OR4F17, OR4K14, OR4M1, OR4M2, OR52I1, OR6N1, OR6Y1, PAK3, PEX1, PLA2G2C, PLAT, PROS1, PTPN7, RFX5, RPL22L1, RPL27A, RPL34, RPL41, RPS27L, RPS29, RPS6KA6, RRM2B, SCD, SESN1, SESN3, SFN, SHC4, SOS2, ST3GAL1, TFPI, TGFB2, THBS1, TNFRSF11B, TNFRSF13B, TUBB2A, TUBB8

Column: 13277_2016_5052_MOESM4_ESM.xlsx-Radioresistance-gene_symbol
Caption: GO analysis (XLSX 28 kb)
Genes (35): AHCTF1, ASPM, ATL3, BIRC3, BRCA2, CCDC88A, CCN1, CENPE, CEP290, CITED2, DKK1, DPY19L2, DUSP6, DYNC2H1, EPHA2, ESCO1, GCC2, HSPA1A, ID2, IL6ST, LIF, MMP1, MMP16, PCID2, PHF3, PLAU, PLK2, RFC1, SASS6, SKIL, SPRY4, SYCP2, TEX15, TGFB2, USP17L2

Column: 13277_2016_5052_MOESM4_ESM.xlsx-Radiosensitive-gene_symbol
Caption: GO analysis (XLSX 28 kb)
Genes (136): ABCC9, ACSL1, ACSL3, ACTA2, AGTPBP1, ANAPC10, ARMCX3, ARPP19, ATM, BCKDHB, BCL6, BMAL1, BSX, C1S, C3, CAMK2D, CASP9, CCL3, CCPG1, CD226, CD24, CDK1, CDKN1A, CENPW, CFH, CHURC1, CRYAB, CXCL8, DKK1, DNAJB4, DNAJC3, DPY19L2, DRD5, DUSP1, EDIL3, ELOVL4, ERRFI1, FADS2, FAS, FCGR3A, FGF17, FOLH1, FOSL1, HBP1, HJURP, HTR1A, ID1, IL18, IL1A, IL6, ITGAV, IVL, JUN, JUNB, KIF20B, KIR2DL1, KIR2DL2, KIR2DL3, KIR2DS2, KIR3DL1, KLF11, LCE1A, LCE1C, LCE1E, LCE1F, LCE2A, LCE2B, LCE2D, LCE3E, LEFTY2, LMAN2L, LTA4H, MBTPS1, MMP1, MOSPD1, NCOA7, NFIL3, NKX2-4, NRBF2, PAPPA2, PCDHB13, PER2, PGAP1, PIGK, PIK3C2A, PLAT, PLD1, PM20D1, PPARGC1A, PRCP, PRKAA2, PRKAB2, PROK2, PROS1, PRSS2, RAB39B, RASA4, RFX5, RHOBTB3, RIPK2, RPS6KA6, RRM2B, SCARA5, SCD, SCRN3, SENP7, SERPINB11, SERPINB2, SERPINB9, SESN1, SESN3, SLC16A4, SLC16A6, SLC25A20, SLC40A1, SOS2, SPOCK1, SPRR1A, SPRR2E, SPRY3, STAT4, TFPI, TGFB2, THBS1, TLR3, TOM1L1, TP53INP1, TRIM23, TSHZ2, TSNAX, TSPY1, TSPY2, TSPY3, TUBB2A, UBTFL1, UFSP2
